Paper: PMC11059051
Gene lists read by software from the paper's tables and supplementary files (Rummagene). Names were converted to human gene symbols, whatever the organism studied; row order is not kept.

Column: fphar-15-1376955.nxml-TABLE_2-Target
Genes (11): NCAM1 TNFRSF17 TNFRSF8 IL3RA CD5 KLRK1 CD7 CD19 CD22 CD33 CD70
